Paper: PMC3636510
Source: Rummagene, which extracts columns of genes from supplementary tables. Genes are given as human symbols even where the study used another organism, and not in the table's order.

Column: fgene-04-00058.nxml--Gene_symbol
Caption: experimentally verified targets were identified using the publicly available database TarBase (Vergoulis et al., **2**)  Experimentally verified targets of hsa-miR-137CTBP1CDC42CDK6KDM1A (LSD1)E2F6NCOA2MITFKDM5B (Jarid1b)SPTLC1PTBP1CSMD1#C10orf26#CACNA1C#TCF4#CDK2RB1 (p-Rb)MAPK1 (p-ERK1/2)MAPK3 (p-ERK1/2)MET (c-Met)ESRRAPTGS2 (Cox-2)*MIB1MSI1EZH2KLF4ZNF804A#
Genes (25): ACSL6 ATXN1 BRD1 CHGA ERBB4 FOXP2 FXYD6 FZD3 GABRA1 GRIA1 GRIA4 GRIN2A GRM5 GSK3B HTR2C IMPA2 LDLRAD4 MLC1 NRG2 NRG3 PLXNA2 SYN2 SYN3 TNXB TSNAX

Column: fgene-04-00058.nxml--Verified_target
Genes (19): CACNA1C CDC42 CDK2 CDK6 CSMD1 CTBP1 E2F6 ESRRA EZH2 KLF4 MIB1 MITF MSI1 NCOA2 PTBP1 SPTLC1 TCF4 WBP1L ZNF804A

Column: 37060_Turner_DataSheet1.XLSX-Sheet2-Table_S1_miR-137_putative_target_list_with_chromosmal_location_and_diease_assocationtargets
Caption: offered in the freely available GeneCards encyclopedia at www.genecards.org (Stelzer et al., 2011) (Table **S1**)  miR-137 putative target list, chromosomal locations and disease associations  Click here for additional data file
Genes (1143): ABCC9 ABCG4 ABHD13 ABHD17A ABHD2 ABHD5 ABHD6 ABI3BP ABTB1 ACSL6 ACTN2 ACVR1 ACVR1C ADAM15 ADAM23 ADCY1 ADCY2 ADCY9 ADGRB3 ADO ADRB1 AFM AGGF1 AGO1 AGO4 AGPAT3 AHCYL1 AHCYL2 AHNAK2 AHR AIDA AIFM2 AJUBA AKT2 ALDH1A2 ALPK3 AMMECR1 ANGPTL2 ANKRD12 ANKRD13A ANKRD28 ANKRD33B ANKRD44 ANKRD52 ANO4 ANO8 ANXA7 AP1G1 AP1S3 AP3S1 APLN APPL2 AQP2 ARB2A ARF6 ARHGAP31 ARHGAP42 ARHGAP44 ARHGAP5 ARHGEF18 ARHGEF7 ARID4B ARK2N ARMC1 ASH1L ASPH ASPNAT ATG14 ATG7 ATOH8 ATOX1 ATP10A ATP11A ATP11B ATP1B1 ATP2B2 ATPAF1 ATXN1 ATXN1L AURKA AXIN1 AZIN1 B3GALNT2 B3GALT2 B4GALT5 BACH1 BACH2 BAG4 BAIAP2L1 BAZ1A BAZ2A BBX BCAP31 BCL11A BCL11B BCL2L11 BCL2L13 BCOR BCORL1 BDP1 BEND3 BEND6 BICRAL BLOC1S5 BLTP3A BMP7 BNIP2 BPIFA2 BRD1 BRWD3 BSN BTAF1 C11orf87 C1GALT1 C1QTNF3 C21orf91 C2CD2 C2CD4C C2orf68 C6orf47 CA7 CABLES2 CACFD1 CACNA1C CACNA1D CACNA1G CACNA1H CACNA1I CACNB2 CADM2 CADPS CADPS2 CALCOCO1 CALM3 CALN1 CAMK2A CAMKK2 CAPN2 CBFA2T2 CBY3 CCDC167 CCDC47 CCDC85C CCNG2 CCNY CCT6A CCZ1 CCZ1B CD2AP CD69 CD83 CDC37L1 CDC42 CDC42EP2 CDCA7L CDH12 CDH20 CDH8 CDK19 CDK2 CDK6 CEACAM19 CELF2 CEND1 CEP128 CEP63 CEP85L CERK CFAP61 CFL2 CHD1 CHD7 CHD9 CHGA CHM CHORDC1 CHST10 CHST9 CILK1 CISD1 CLASP2 CLDN11 CLDN22 CLEC16A CNEP1R1 CNN2 CNOT6L CNST CNTN3 COCH COL19A1 COL24A1 COL5A1 COPS2 CPD CPEB3 CPNE8 CPSF6 CREB5 CRKL CSDC2 CSE1L CSMD1 CSMD3 CSNK1G3 CSTF2T CTBP1 CTDSP2 CTDSPL CTRC CTSF CTTNBP2 CTTNBP2NL CUL3 CUL4A CUX1 CXADR CXCL12 CYB5R4 CYYR1 DAB2IP DAG1 DBN1 DCAF8 DCBLD2 DCDC2 DCLK1 DCLK2 DCP1A DCP2 DDX3X DENND11 DENND1A DENND1B DENND4B DESI1 DESI2 DEXI DFFB DGKG DHX40 DIP2C DIPK2A DIRAS1 DIRAS2 DLGAP1 DMRT2 DMRT3 DMXL1 DNAJB1 DNAJB12 DNAJB5 DNAJC4 DNAL1 DOK6 DPYD DR1 DRC12 DSP DSTYK DTNA DTX2 DUS2 DUSP10 DUSP4 DUSP5 DUSP8 DVL2 DYDC1 E2F6 E2F7 EDIL3 EFCAB14 EFEMP2 EFHC2 EFNA2 EFNA3 EFNB2 EFR3A EGR2 EHBP1L1 EIF2S3 EIF4G2 ELAVL3 ELFN2 ELMOD2 ELOVL1 ELOVL2 EMCN EML3 EML6 EMSY EN2 ENHO ENTPD7 EPC2 EPHA5 EPHA7 EPHA8 EPHB3 EPS8 ERBB4 ERBIN ERG ESRRA ESRRG ETFB EZH2 FAM117B FAM135B FAM167A FAM20C FAM221B FAM222B FAM76B FAM78A FAM81A FAT3 FBN2 FBXL17 FBXL7 FBXO32 FBXO33 FBXW7 FGB FGD4 FGF11 FGF9 FHIP2B FHL3 FKBP1A FKBP4 FLVCR2 FMNL2 FNBP1L FNDC5 FNIP1 FOXK1 FOXN3 FOXP2 FOXP4 FRMD6 FRS2 FRY FSTL1 FURIN FUT9 FXYD6 FZD3 GABBR2 GABRA1 GALNT1 GAN GAREM1 GBP3 GCA GDAP2 GFPT1 GIGYF1 GIT2 GJC1 GK5 GLCE GLIS2 GLRX3 GLS GM2A GNA13 GNAT1 GOLGA3 GORASP2 GPAM GPATCH8 GPCPD1 GPD2 GPR137B GPR158 GPR180 GPR26 GPR85 GPR88 GPRC5A GPX7 GRAMD2B GRAMD4 GREB1 GREM2 GRIA1 GRIA4 GRIN2A GRIP1 GRK6 GRM2 GRM5 GSK3B GTPBP10 GUCY1A2 GULP1 GXYLT1 H3-3B HAND1 HAPLN2 HAS3 HCFC2 HCN2 HCRT HDX HEG1 HERC3 HERPUD2 HEY2 HIC1 HIP1R HIPK2 HK3 HLA-DQA1 HLF HLTF HMGCLL1 HMGN3 HNRNPA3 HNRNPDL HNRNPU HOXC4 HOXC8 HOXD10 HTR2C HTT HYCC2 HYPK IBTK ICMT IDE IDH1 IFT20 IFT56 IGFBP5 IGLON5 IKZF1 IKZF4 IMPA2 IMPACT INAFM1 ING2 INPP5A INSL5 INTS2 IQSEC1 IRS2 ISM2 ITGA5 ITGA9 ITPRID2 JADE1 JADE2 JDP2 JMY JPH2 KANK4 KAT2B KAT5 KCNA1 KCNA2 KCNB2 KCNC1 KCND1 KCND2 KCNH1 KCNJ3 KCNMB2 KCTD12 KDELR3 KDM1A KDM4A KDM5B KDM7A KHDC4 KIAA1671 KIF3B KISS1 KIT KLF11 KLF12 KLF15 KLF2 KLF4 KLHL10 KLHL17 KLHL28 KLHL3 KMT2A KPNA1 KRT72 L3MBTL4 LAPTM4B LATS2 LBH LBX1 LCP2 LDLRAD4 LEMD2 LEMD3 LEPROT LGI3 LHFPL2 LIFR LIMCH1 LMBR1L LMTK2 LONRF3 LRATD1 LRCH1 LRP12 LRP6 LRRC10B LRRC20 LRRC4 LRRN3 LRRTM4 LURAP1L LUZP1 LUZP2 LVRN MAF MAFK MAML1 MAN2A1 MAP2K4 MAP3K1 MAP3K13 MAP3K14 MAP3K2 MAP3K20 MAP4K2 MAPK1 MAPK10 MAPK1IP1L MAPK3 MAPKAPK2 MARCHF7 MARCHF9 MARK1 MARK3 MASP1 MAST4 MAX MBD2 MBD6 MBNL2 MBOAT2 MBTPS2 MCOLN3 MCTS1 MED1 MED14 MED27 MEF2A MEGF11 MEGF9 MET METTL9 MGAT5B MGLL MGRN1 MIA3 MIB1 MID2 MIER3 MIMS2 MINAR1 MITF MKRN2 MLC1 MLXIP MOB4 MOSMO MPP1 MRGBP MS4A2 MSANTD2 MSI1 MSRB3 MTDH MTF1 MTFR1 MTMR4 MTSS1 MTUS2 MXD1 MXRA7 MYBPC3 MYO1B MYO1C MYO1D MYO1F NAA15 NAA25 NAB2 NABP1 NACC2 NATD1 NBEA NBEAL2 NCK1 NCKAP5 NCLN NCOA1 NCOA2 NCOA3 NDST1 NECAB3 NECAP1 NECTIN1 NEFH NEFL NETO1 NEUROD1 NEUROD2 NEUROD4 NF1 NFASC NFATC1 NFIA NFIB NFIX NFYB NFYC NHERF2 NINL NIPA1 NIPBL NKAIN1 NKAPD1 NKPD1 NLGN4X NLGN4Y NOTCH1 NOVA1 NPC1 NR3C1 NREP NRG2 NRG3 NRP1 NRXN1 NRXN3 NSF NSG1 NSUN4 NT5DC2 NTAQ1 NUBPL NUCKS1 NUDCD3 NXT2 OPCML OPRPN OSBP2 OSBPL3 OSBPL8 OSER1 OSGEP OSTM1 OTUD7B OXR1 OXSR1 PABPC4L PAFAH1B2 PAIP1 PALM2AKAP2 PANX2 PAQR3 PAQR7 PARD3 PARP8 PAXBP1 PCDH9 PCGF5 PCMTD1 PDCD6 PDCD6IP PDCL PDE10A PDE1B PDE4A PDE4D PDE7A PDGFRA PDLIM3 PDS5A PDZD2 PEX3 PFKFB4 PGM2 PGP PHACTR4 PHC3 PHF20 PHF3 PHIP PHLDB2 PHLPP2 PHTF2 PIAS2 PIK3R3 PIP4K2C PIP4P2 PIP5KL1 PITPNA PITPNM2 PKDCC PKN2 PLA2G15 PLCB1 PLEKHA5 PLEKHA8 PLEKHB2 PLEKHG3 PLEKHO2 PLK2 PLXNA2 PLXNA3 PLXNB2 PMEPA1 PNKD POLR2C PPARGC1A PPARGC1B PPCS PPM1E PPP1CB PPP1R14B PPP1R16B PPP1R7 PPP1R9A PPP2R5C PPP4R3A PPP5C PPP6R2 PRADC1 PRDM1 PRDM16 PRKAA1 PRKAB1 PRKAB2 PRKAG2 PRKAR2B PRKD3 PRR16 PRRT4 PRTG PTBP1 PTGES2 PTGFRN PTGS2 PTN PTP4A3 PTPN14 PTPN2 PTPN5 PTPRD PURA PURB PXN QKI QSER1 RAB11A RAB11B RAB35 RAB8A RAB9A RAC1 RAD52 RALBP1 RANBP2 RANBP9 RAP2C RAPGEF5 RAPH1 RASGRF1 RASIP1 RASSF8 RAVER2 RB1 RBBP6 RBM12 RBM24 RBM27 RBM41 RBMS3 RCAN2 RCC1 RCN3 RCOR2 RELL1 RELL2 REPIN1 RETREG3 REXO1 RFTN1 RGMB RGS6 RGS7BP RHOBTB1 RIC1 RIC8B RICTOR RIMKLA RIMKLB RIMS3 RIMS4 RMND5A RNASE6 RNF10 RNF138 RNF141 RNF150 RNF152 RNF157 RNF180 RNF39 RNF4 RNF6 RORA RPGRIP1L RPL15 RPL28 RRAGD RREB1 RRM2B RSBN1 RSKR RWDD4 RYR2 RYR3 SAR1B SASH3 SATB2 SBK1 SBNO1 SCAF11 SCN1A SCN1B SCN2A SCRT1 SCRT2 SDR39U1 SEC31B SECISBP2L SELENOT SEMA3B SEMA4D SEPTIN3 SERBP1 SERINC5 SERP1 SERPINA3 SESTD1 SETD1B SETD7 SEZ6L2 SFMBT2 SFXN5 SGCG SGK1 SGO1 SGPL1 SGTB SH3BP5 SH3PXD2B SHANK2 SHC3 SHISA9 SHISAL1 SHOX SHROOM2 SIK1 SIK2 SIPA1L2 SIPA1L3 SKI SLC12A2 SLC12A5 SLC12A6 SLC16A6 SLC17A6 SLC19A2 SLC1A5 SLC22A23 SLC24A2 SLC24A3 SLC25A5 SLC30A4 SLC35A1 SLC35A4 SLC35E2B SLC39A13 SLC43A2 SLC44A1 SLC45A3 SLC46A3 SLC4A7 SLC5A7 SLC6A1 SLC6A15 SLC6A17 SLC6A6 SLC6A8 SLC6A9 SLC8A1 SLMAP SLX4 SMARCA5 SMC1A SMC6 SMCP SMURF1 SNAP91 SNAPC1 SNN SNRK SNX25 SNX27 SOCS6 SORL1 SOX11 SOX6 SP1 SPATA13 SPATA16 SPATS2 SPHK2 SPOCK2 SPRY3 SPTB SPTBN4 SPTLC1 SPTLC2 SPTY2D1 SRC SRGAP3 SRPK2 SRPRA SRSF6 SS18 SSBP3 SSR1 SSX2IP ST13 ST18 ST3GAL3 ST6GAL2 STAC STAC2 STK11 STK3 STK35 STK38 STK38L STK40 STRBP STRN STX17 STX1B STXBP5L STYX SUB1 SULF1 SUSD3 SUZ12 SV2A SWT1 SYN2 SYN3 SYNCRIP SYNDIG1 SYNJ1 SYT1 SZRD1 TAB3 TADA2B TAF15 TAF7L TAFA5 TARDBP TBC1D1 TBC1D12 TBCE TBL1XR1 TBX15 TBX3 TCF12 TCF3 TCF4 TDRD7 TEAD1 TECPR2 TEF TENT4A TET3 TEX44 TFAP2A TFAP2C TGFA THNSL1 THRB TJP1 TLCD4 TMC7 TMED5 TMED6 TMEM125 TMEM132B TMEM135 TMEM170B TMEM184A TMEM218 TMEM229B TMEM33 TMEM50B TMEM87B TMF1 TMPO TMSB15B TMX1 TNFAIP1 TNRC6B TNXB TOP1 TOR1B TOX3 TP63 TPCN1 TRAF3 TRAM2 TRIM23 TRIM3 TRIM33 TRIM36 TRIM67 TRMT2B TRMT6 TRMT9B TRPC3 TRPS1 TSC22D2 TSLIG3A TSN TSNAX TSPAN33 TSSK6 TTC28 TTC9 TULP4 TUT1 TWIST1 UBE2G1 UBE2G2 UBE2H UBE2K UBE2W UBE2Z UBE3C UBN2 UBTD2 UBXN4 UGP2 ULK2 UNC79 URB2 USF2 USP28 USP30 USP36 USP38 USP45 USP46 VARS1 VASH2 VAX1 VKORC1 VMA21 VPS36 VPS37A VWA5B2 WBP1L WIF1 WNT7A WSB1 WWC1 WWP2 XPO4 XRN1 XRRA1 YBX1 YBX3 YIPF6 YTHDC1 YTHDF3 ZBTB18 ZBTB21 ZBTB34 ZBTB38 ZBTB4 ZBTB44 ZBTB47 ZBTB7A ZBTB7B ZC3H12C ZC3H3 ZC3H6 ZCCHC2 ZDHHC1 ZDHHC21 ZDHHC3 ZDHHC5 ZEB2 ZFP36L2 ZFPM2 ZFYVE16 ZMAT4 ZMYM2 ZMYM5 ZMYND11 ZNF148 ZNF217 ZNF280C ZNF326 ZNF385A ZNF385B ZNF385D ZNF449 ZNF512 ZNF516 ZNF619 ZNF652 ZNF654 ZNF710 ZNF76 ZNF770 ZNF804A ZNHIT6 ZZEF1
